Paper: PMC6430783
Gene lists read by software from the paper's tables and supplementary files (Rummagene). Names were converted to human gene symbols, whatever the organism studied; row order is not kept.

Column: 41467_2019_9257_MOESM2_ESM.xlsx-Figure_6c-Unnamed_2
Caption: or fresh tumors of same subtype were compared. Source data are provided as a **Source Data file**  Source Data
Genes (5): CDKN1A, RUNX1, MYC, SNAI2, FOSL2

Column: 41467_2019_9257_MOESM2_ESM.xlsx-Figure_6f-Unnamed_2
Caption: or fresh tumors of same subtype were compared. Source data are provided as a **Source Data file**  Source Data
Genes (6): FST, ARID5B, CXCL8, BCAT1, SMURF2, CDKN1A

Column: 41467_2019_9257_MOESM2_ESM.xlsx-Figure_S1-Unnamed_1
Caption: or fresh tumors of same subtype were compared. Source data are provided as a **Source Data file**  Source Data
Genes (18): NFIX, FGGY, FABP5, MYC, NFIB, NDUFA12, NAA20, LIPE, CD36, ABL1, HDAC7, JUN, PPARG, AZIN1, LRP1, FABP4, RUNX1, FOSL2

Column: 41467_2019_9257_MOESM2_ESM.xlsx-Figure_S7g-Unnamed_2
Caption: or fresh tumors of same subtype were compared. Source data are provided as a **Source Data file**  Source Data
Genes (6): POLA1, KANK1, CRADD, HMGA2, PPARG, DDX10
